Paper: PMC7711093
Source: Rummagene, which extracts columns of genes from supplementary tables. Genes are given as human symbols even where the study used another organism, and not in the table's order.

Column: fendo-11-591819.nxml--Gene
Caption: heavily in use. HSDs of the SDR family have important functions in sterol/steroid metabolism (**Table 4**)  Human SDR-HSDs and their substrates/reactionsHSD3B1HSD3B2HSD3B7HSD11B1HSD11B2HSD17B1HSD17B4HSD17B7
Genes (8): HSD11B1, HSD11B2, HSD17B1, HSD17B4, HSD17B7, HSD3B1, HSD3B2, HSD3B7

Column: fendo-11-591819.nxml--Enzyme
Genes (22): CYP11A1, CYP11B1, CYP11B2, CYP17A1, CYP19A1, CYP1A1, CYP21A2, CYP24A1, CYP26A1, CYP27A1, CYP2C8, CYP39A1, CYP3A4, CYP46A1, CYP4A11, CYP4F2, CYP51A1, CYP7A1, CYP7B1, CYP8B1, PTGIS, TBXAS1
